Gene lists read by software from the paper's tables and supplementary files (Rummagene). Names were converted to human gene symbols, whatever the organism studied; row order is not kept.

Genes (15): AKR1C1, AURKA, BUB1, CCKAR, CD164, CDH17, ESRP1, HMGCS2, HPRT1, KDM1A, PLK1, SLC50A1, SUCLG2, TUBA1A, UGT2A3
Column: 41420_2023_Article_1502.pdf-12-Target_gene; 41420_2023_Article_1502.nxml--Target_gene
Caption: To perform RNA extraction, 300,000 cells/well were plated for shNT and for sh7**1**  Oligo sequences (5′–3′) for the genes investigatedBUB1PLK1AURKACDH17UGT2A3CCKARTUBA1AHMGCS2SUCLG2ESRP1CD164AKR1C1SLC50A1KDM1AHPRT

Genes (73): ACSM3, AGT, AIDA, AKR1C1, AKR1C2, AQP3, ARL14, ATP6V0E1, BCAS1, C6orf120, CCDC198, CCKAR, CD164, CD55, CDH17, CFTR, CROT, CYB5R1, DNTTIP1, DRAM1, DUSP2, ESRP1, F11R, FAM229B, FAM89A, FBXO4, FCGBP, GSTA1, HMGCS2, IGF2BP3, IL18, ITGA1, ITPR3, KDELR3, KDM1A, KIAA1191, KTI12, LCN2, LGALS1, LGALS2, OAS1, P4HA1, PPP1R1C, PTBP2, RAB3B, RAB6A, REG4, RGS1, RGS2, RHOBTB1, RNASE1, SEMA3A, SEMA3C, SERPINA3, SH3BGRL, SHROOM3, SLC38A11, SLC50A1, SLITRK6, SPINK1, SPTSSB, STRADB, STX2, SUCLG2, SYNJ2BP, SYTL5, TBC1D19, THBS1, TMEM156, TTR, TUBA1A, UGT2A3, UGT2B15
Column: 41420_2023_1502_MOESM9_ESM.xlsx-1_A-Suppl_Table_2_P-value_adjusted_and_log2FC_values_of_the_identified_DEGs; 41420_2023_1502_MOESM9_ESM.xlsx-1_A-Unnamed_1
Caption: and p.adjusted < 0.1, consisting of 58 upregulated and 31 downregulated genes (Supplementary Table **2A**)  Supplementary Table 2

Genes (48): AGT, AR, BMP10, BRD2, CBX5, CEBPA, CREB1, DICER1, EGF, EGFR, ERBB2, ESR1, EZH2, FGF2, FGFR2, GLI1, GNAS, HGF, HIF1A, HNF4A, IFNG, IGF1, IL10RA, IL1B, IL4, IL6, IRF2, LEP, MAPK1, MRTFA, MRTFB, NFE2L2, NR3C1, NR3C2, NUPR1, OGA, OSM, PPARD, PPARGC1A, PRDM1, PRL, RELA, SMARCA4, TGFB1, TNF, TP53, TP73, USF2
Column: 41420_2023_1502_MOESM9_ESM.xlsx-1_B-Table_2B_Ingenuity_Pathway_analysis_predicted_upstream_regulator_in_KDM1A-silenced_CRC-SC_1
Caption: and p.adjusted < 0.1, consisting of 58 upregulated and 31 downregulated genes (Supplementary Table **2A**)  Supplementary Table 2

Genes (25): AKR1B10, ANXA7, ARL1, CAPZA2, CBR1, CSPG4, FLNA, IPO9, IQGAP1, IQGAP2, ITGA6, LAD1, LIMA1, LMAN2, NUP210, PGAM1, PNKP, PSAT1, PTBP2, RASA1, TBXAS1, TMED1, TMSB10, TPD52L2, VIL1
Column: 41420_2023_1502_MOESM11_ESM.xlsx-BPs_and_proteins-Unnamed_1
Caption: Table 3. Among the 136 deregulated proteins, 90 were found to be upregulated whereas **4**  Supplementary Table 4

Genes (130): ABCE1, ACAA2, ACSF2, ACSL1, AKR1B10, AKR1C2, AKR1C3, AKR7A2, ALDH5A1, ALDH7A1, ALDOA, ANXA11, ANXA4, ANXA7, AP1B1, ARF5, ARL1, ARMC10, ARPC1B, ARPC5, ATP5PO, CAMK2D, CANX, CAPG, CAPZA2, CBR1, CDK1, CHRAC1, CORO1C, CSPG4, DDAH1, DMAC2L, DSTN, EIF6, EML4, ERBIN, EWSR1, FAM162A, FAM3C, FLNA, FLNB, GCA, GLO1, GLRX, GNA12, GNAS, GRPEL1, GTF2I, GUSB, HARS1, HMBS, HNRNPU, HSP90B1, HSPG2, HUWE1, IARS1, ILF3, IPO9, IQGAP2, ITGA6, JUP, KARS1, KHDRBS1, KHSRP, LAD1, LGALS1, LGALS4, LIMA1, LMAN2, MIA3, MRPL1, MTCH2, MYG1, NAP1L4, NASP, NFKB1, NHERF1, NIPSNAP1, NUP210, NXN, P4HA1, PA2G4, PAK1, PDAP1, PDIA4, PGAM1, PNKP, PPA1, PPP2R1A, PRDX3, PSAT1, PSMA4, PTBP2, PYCR1, RASA1, RBBP7, RPL10, RPL27, RPS13, RRBP1, RUVBL2, S100A10, SDHB, SEPTIN7, SRP72, SRP9, SUB1, SUCLG2, TARDBP, TBCB, TBXAS1, TMED1, TMSB10, TOMM40, TPD52L2, TRMT112, TSTD1, TUBA1C, TXNL1, UBA2, UBE2I, UBE2N, UGDH, UGGT1, UGP2, VIL1, WARS1, WDR1, YARS1, YME1L1
Column: 41420_2023_1502_MOESM10_ESM.xlsx-Proteomic-Suppl_Table_3_P-value_and_log2FC_values_of_the_identified_deregulated_proteins
Caption: an unbiased proteomic analysis of CRC-SCs transduced with sh71 or shNT. Proteomic profiling revealed 1**3**  Supplementary Table 3

Paper: PMC10310788
